Paper: PMC11585132
Gene lists read by software from the paper's tables and supplementary files (Rummagene). Names were converted to human gene symbols, whatever the organism studied; row order is not kept.

Column: 13062_2024_Article_552.nxml-Table_2-Cancer_Protein
Genes (5): TERF2, POT1, TINF2, TERF1, TPP1
